Source: Rummagene, which extracts columns of genes from supplementary tables. Genes are given as human symbols even where the study used another organism, and not in the table's order.

Genes (83): ACTB, ADCY3, ADCY7, AHI1, AKT1, ALMS1, ARL6, AVPR2, AXIN2, B2M, BBS1, BBS2, BBS4, BBS7, BTRC, CC2D2A, CCND1, CDC42, CDK5RAP2, CDKN1A, CEP290, DVL1, DYNC1LI1, FAT4, FIZ1, FOS, FUZ, FZD1, GAPDH, GLI1, GLI2, GLI3, GSK3B, HNF1B, HTR6, IFT172, IFT20, IFT80, IFT88, IGF1, IHH, INS, INTU, INVS, IQCB1, ITGA1, KIF3A, KIF3B, KRAS, LRP2, MAP2K1, MAPK1, MKKS, MKS1, MOS, MTOR, NPHP1, NPHP3, OFD1, PDGFRA, PIK3CA, PKD1, PKD2, PKHD1, PRKCA, PTCH1, PTPN5, RAB23, RHOA, ROCK2, RPGRIP1L, SHH, SMO, SSTR3, SUFU, TMEM67, TP53, TSC1, TSC2, TTC8, VANGL2, WNT5B, WWTR1
Column: v1.xml-Table_1-Symbol

Paper: PMC13682041
